Paper: PMC8941154
Source: Rummagene, which extracts columns of genes from supplementary tables. Genes are given as human symbols even where the study used another organism, and not in the table's order.

Column: 41467_2022_29152_MOESM3_ESM.xlsx-S6-Fig_7-7C
Genes (92): H2BC12, FTL, GALNT3, SERPINE1, ZFPL1, PDGFC, EDIL3, ROBO1, SLC35A2, DHCR7, TMEM263, MED8, STARD4, POFUT2, SLC25A25, PC, EVA1B, LRP8, KLF4, KLK6, IGFL1, PIM2, CEMIP, HMGCR, CCNB1IP1, ZNF585A, NR4A2, GRB7, RHBDD2, FGFBP1, SLC50A1, HBEGF, MSMO1, TMED3, ATF7, SLC39A7, CD55, ATP8A1, SLC1A1, S100P, TMEM167B, SLC2A3, TMEM39A, HABP4, ANGPTL4, DUSP4, LIMA1, DUSP6, LARP1B, SH3BGRL2, IGFBP2, IDI1, HSPA5, SRPX, PLAUR, CALCRL, KCTD13, ERMP1, SOX9, PAM, TGFBI, AVPI1, TNFRSF21, MUCL1, IGFBP6, METTL21A, NCKIPSD, DEPTOR, P2RY2, ISG20, SGK1, CASTOR1, CALU, SEC14L1, PMAIP1, GOLT1B, ERAP2, NPTX2, AKT3, ARSI, GPR3, TAC3, CASZ1, SELENOM, YIPF2, TM4SF1, CCN1, SPTBN1, HAS3, MT2A, LGALS3BP, MARF1

Column: 41467_2022_29152_MOESM3_ESM.xlsx-S6-Fig_7-Unnamed_19
Genes (206): SLC38A1, GPS2, ADAMTS17, CLP1, SLTM, DEPDC1, SCO2, NOP58, DDX39A, ABHD13, ATG4C, PPARGC1B, PFAS, CKAP2L, UTP20, DOLK, MON1B, HECTD2, NUF2, MIS12, PCNA, RARS1, REPS1, ANKLE2, ZNF655, TUSC1, TYMS, FOXE1, ARID1B, CCDC51, DIAPH3, PSPC1, BIN3, MRPS31, CEP76, KIF13A, NUP85, HPF1, NDC80, WDR3, HIVEP2, FAM120AOS, ZNF559, FRMD4B, CREBBP, QTRT2, HNRNPM, ZKSCAN5, NXN, PIGM, PAPOLA, TIMELESS, SLC16A6, GIGYF2, ZCCHC24, BLM, FGF18, CENPE, LIG1, IL1R1, HNRNPD, NHERF1, TET1, PTPN13, TGS1, NUCLEOLIN, OSBPL3, USP33, NCR3LG1, SAP30L, NSL1, CENPK, IPO9, EN2, LARP7, ZNF175, CASP6, ZNF763, APCDD1, ZNF268, TMA16, APAF1, UBLCP1, SEMA4C, OLFML1, ANGEL2, POLR3B, FGFBP3, NCOA6, UTP3, PXMP2, SKP2, PPP6R3, TEX261, MRM3, NSD2, CIRBP, MCM3AP, ADAMTS6, FASTKD5, ZNF544, AHDC1, MYO5C, SLC25A24, NUP35, NSUN2, ZBTB21, AEBP2, ZNF576, ANK2, SF3B3, MCM3, NEK4, ZC3H14, PRPF19, RGS20, GABPB1, KLHL23, CRYZL1, DLK2, TRAPPC12, RBBP8, ICA1L, ARL13B, EXOSC2, CENPF, SIKE1, IMP3, TMEM237, USP45, RBBP9, RBM17, SHCBP1, NCBP1, PMS1, KCTD1, AHNAK2, SUGP1, ESCO2, DCAF6, NOC4L, ITPRIPL2, PCGF3, SRSF3, ZMYM1, FAM111A, UBE3C, DCLRE1B, MMP16, CHTF8, ZNF777, POP4, MITD1, SMC4, TANC2, RNFT1, ROCK2, MAU2, MCM4, RFC2, SSX2IP, SF1, MTFR2, RASSF6, PSME3, WDR5B, PUDP, YLPM1, LACTB2, ZNF37A, SPPL3, NSMCE4A, ALS2, FANCI, BRD10, UHRF1, RFXAP, EP300, TRMT61B, MID1, EPC2, METTL8, CEMIP2, TMCO4, ZNF765, CACYBP, FAT3, GMNN, SYNRG, CPNE2, SAYSD1, NAT1, ACP2, SPC25, CENPU, CEP192, NT5C2, BORCS8, GLYR1, MRPL39, PEAK1, DDX20, HERC2, NCOA2, FAM149A, CTR9

Column: 41467_2022_29152_MOESM3_ESM.xlsx-S13-Suppl_Fig_9-9C
Genes (22): FOXA1, FST, NDN, PARP12, HES5, SOX21, GDF3, IFITM3, IFIH1, PSME1, PRDM1, ISG15, FABP7, PSME2, NANOS3, STMN2, FGF17, TAP2, EN1, SOX2, PSMB8, PRKRA
